Source: Rummagene, which extracts columns of genes from supplementary tables. Genes are given as human symbols even where the study used another organism, and not in the table's order.

Genes (37): ACADVL, MT-ND4, MT-ND5, NDUFA1, NDUFA10, NDUFA11, NDUFA12, NDUFA13, NDUFA2, NDUFA3, NDUFA5, NDUFA6, NDUFA7, NDUFA8, NDUFA9, NDUFAB1, NDUFB1, NDUFB10, NDUFB11, NDUFB4, NDUFB5, NDUFB6, NDUFB7, NDUFB8, NDUFB9, NDUFC2, NDUFS1, NDUFS2, NDUFS3, NDUFS4, NDUFS5, NDUFS6, NDUFS7, NDUFS8, NDUFV1, NDUFV2, NDUFV3
Column: 44318_2023_1_MOESM1_ESM.pdf-1-Unnamed_0

Paper: PMC10897435
